Gene lists read by software from the paper's tables and supplementary files (Rummagene). Names were converted to human gene symbols, whatever the organism studied; row order is not kept.

Genes (16): ANAPC13, ANXA5, ATP6V0D1, BAP1, CYB561, CYFIP2, GPS1, MAOA, MCL1, NMI, PATL1, PEDS1, PPM1H, PPP3R1, RGMA, RNFT2
Column: ppat.1003818.s007.xlsx-Candidate_Targets-Ensembl_Gene_ID; ppat.1003818.s007.xlsx-Candidate_Targets-Gene_Symbol
Caption: differentially expressed between the samples and that possessed seed complementary sequences in their 3′UTRs (**Table S3**)  Microarray analysis and list of putative TTV-tth8-miR-T1 targets. (XLSX)  Click here for additional data file

Paper: PMC3868544
